Source: Rummagene, which extracts columns of genes from supplementary tables. Genes are given as human symbols even where the study used another organism, and not in the table's order.

Genes (1072): ABCA1, ABCB1, ABCC4, ABCC5, ABCG1, ABHD17C, ABHD3, ABR, ABTB2, ABTB3, ACSL4, ACSM3, ACTB, ACTG1, ACTN1, ADAM28, ADARB1, ADGRE2, ADGRE5, ADGRG5, ADGRG6, AFF2, AFF3, AHCYL2, AHNAK, AHR, AHRR, AIG1, AKAP13, AKR1C3, ALCAM, ALDH1A1, ALDH2, AMMECR1, ANGPT1, ANGPT2, ANKH, ANKRD6, ANLN, ANP32E, ANTXR2, ANXA1, ANXA2, AOAH, AP1S3, APBB2, APOLD1, APP, AREG, ARHGAP10, ARHGAP11A, ARHGAP11B, ARHGAP21, ARHGAP25, ARHGAP26, ARHGAP31, ARHGAP32, ARID5B, ARL15, ARL4C, ARL6IP1, ARSI, ASAP1, ASF1B, ASPM, ATAD2, ATAD5, ATF3, ATF7IP2, ATP10A, ATP10D, ATP11A, ATP2B1, ATP2C1, ATP5IF1, ATP5MC1, ATP5MC3, ATP8B4, AURKB, AUTS2, AVP, AXL, AZU1, BAALC, BACH2, BAHCC1, BANK1, BARD1, BASP1, BBS9, BCAR3, BCL2, BEX1, BHLHE40, BID, BIRC5, BLM, BLVRB, BMP2K, BOLA3, BRCA1, BRCA2, BRIP1, BTG2, BUB1, BUB1B, C11orf96, C12orf75, C1QBP, C1QTNF4, CABLES1, CACNB2, CACNB4, CACYBP, CALCRL, CALM2, CALN1, CALR, CAMK1D, CAMKMT, CARD11, CARMIL1, CASK, CAST, CAT, CCDC112, CCDC150, CCDC200, CCDC50, CCDC7, CCL3, CCNA2, CCNB1, CCNB2, CCND3, CCNE2, CCSER1, CCT5, CCT6A, CD44, CD48, CD52, CD63, CD69, CD74, CD79B, CD83, CD9, CDC25C, CDC42BPA, CDC45, CDC6, CDCA2, CDCA3, CDCA4, CDCA5, CDCA8, CDH2, CDK1, CDK4, CDKN1A, CDKN1C, CDKN2D, CDKN3, CDR2, CDT1, CEBPA, CEBPB, CEBPD, CELF2, CENPE, CENPF, CENPH, CENPK, CENPM, CENPN, CENPP, CENPU, CENPW, CENPX, CEP112, CEP126, CEP128, CEP152, CFD, CHAF1A, CHEK1, CHRM3, CHST11, CIITA, CIP2A, CIT, CITED2, CITED4, CKB, CKS1B, CKS2, CLDN10, CLEC11A, CLEC12A, CLSPN, CLU, CMTM8, CNKSR3, COBLL1, COL24A1, CORO1A, COTL1, CPA3, CPED1, CPPED1, CPQ, CPVL, CRACD, CRADD, CREB5, CRHBP, CRIM1, CRIP1, CRPPA, CRYBG1, CSF1, CSF2RA, CSF3R, CSGALNACT1, CSKMT, CST3, CST7, CTDSPL, CTNNAL1, CTNNBL1, CTSG, CTSZ, CUBN, CXCL8, CXCR4, CYB5D2, CYBA, CYP7B1, CYRIA, CYTH3, CYTH4, CYTL1, DAAM1, DACH1, DAD1, DAPP1, DCLK2, DDI2, DDIT4, DENND1A, DEPTOR, DGKD, DGKH, DHFR, DHRS3, DIAPH2, DIAPH3, DISC1, DIXDC1, DLG2, DNA2, DNAH14, DNAJC6, DNAJC9, DNM3, DNMT1, DNPH1, DOCK1, DOCK10, DOCK3, DOCK4, DOCK5, DPH6, DPP10, DPYSL3, DSCC1, DST, DTL, DTWD2, DTYMK, DUSP1, DUSP2, DUSP5, DUSP6, DUT, DYNC2H1, DYNLL1, E2F1, E2F7, E2F8, EBF4, ECE1, ECT2, EEF1B2, EEPD1, EGR1, EIF3A, EIF5A, ELANE, ELL2, ELMO1, ELN, ELOVL6, ELOVL7, ELP4, EMILIN2, EMP1, EMP3, ENOX1, ENPP2, EPB41L2, EPB41L3, EPS8, EPSTI1, EREG, ERG, ESCO2, ESR1, ETV3, ETV6, EVI5, EXO1, EXOC6B, EXT1, FABP5, FAM107B, FAM13A, FAM89A, FANCA, FANCC, FANCD2, FANCI, FBXL13, FBXL20, FBXO5, FBXW7, FCGRT, FCHSD2, FECH, FEN1, FER, FERMT3, FGD4, FGFR1, FHIT, FHL1, FIGN, FKBP4, FLT3, FNDC3B, FOS, FOSB, FOSL1, FOSL2, FOXM1, FOXO1, FRY, FTH1, FXN, FYB1, GADD45A, GADD45B, GALC, GALNT14, GALNT3, GAPDH, GAS7, GATA2, GCNT2, GINS2, GLRX, GLRX5, GLUL, GMNN, GMPR, GNAI1, GNG2, GNG7, GPAT3, GPC5, GPC6, GPHN, GPR137C, GPR183, GPRIN3, GRAMD1B, GRB10, GRK3, GRK5, GSN, GSTP1, GTSE1, GYPC, H1-0, H1-10, H1-2, H1-3, H1-4, H1-5, H2AC11, H2AC12, H2AC13, H2AC14, H2AC16, H2AC17, H2AC20, H2AC6, H2AX, H2AZ1, H2BC11, H2BC9, H3-3B, H3C10, H3C2, H3C3, H3C4, H3C7, H3C8, H4C3, H4C8, HAVCR2, HBB, HCK, HCST, HDAC9, HDX, HEBP1, HELLS, HERPUD1, HFM1, HGF, HIP1, HIVEP3, HLA-DPA1, HLA-DPB1, HLA-DQA1, HLA-DQB1, HLA-DRA, HLA-DRB1, HLTF, HMBS, HMGA1, HMGB1, HMGB2, HMGN2, HMGN5, HNRNPA2B1, HNRNPAB, HNRNPLL, HOPX, HPGD, HPGDS, HRH2, HSP90AA1, HSP90AB1, HSP90B1, HSPA1A, HSPA5, HSPA8, HSPD1, HSPE1, HSPH1, ICAM1, ID1, ID2, IER2, IER3, IFI27, IFI6, IFIT3, IFITM3, IGF2R, IGFBP2, IGFBP7, IGLL1, IKZF2, IL12RB2, IL1B, IL1RAP, IL7, IMMP2L, INCENP, INPP4B, IQCJ-SCHIP1, IQGAP3, IRF1, IRF8, ISG15, ISOC2, ITGA9, ITGAL, ITGB2, ITGB8, ITM2C, ITPR2, JAM3, JAZF1, JUN, JUNB, KAZN, KCNQ5, KCNT2, KHDRBS2, KIAA0825, KIAA1328, KIAA1958, KIF11, KIF14, KIF15, KIF20B, KIF23, KIF2C, KIF4A, KIFC1, KIT, KLF2, KLF4, KLF6, KLHL13, KNL1, KSR1, KYNU, L3MBTL4, LARGE1, LCP1, LDHA, LDLRAD4, LEPR, LGALS1, LHFPL6, LIG1, LITAF, LMNA, LMNB1, LMO4, LPCAT3, LRIG1, LRMDA, LRRC75A, LRRC8C, LSP1, LST1, LXN, LYAR, LYN, LYZ, MACC1, MAD2L1, MAFF, MAGI2, MAGI3, MAK, MALRD1, MALT1, MAMDC2, MAML2, MAN1A1, MANF, MAP2K1, MAP2K2, MAP3K8, MARCHF3, MARCKS, MARCKSL1, MAST4, MASTL, MBOAT2, MCL1, MCM10, MCM3, MCM4, MCM5, MCM6, MCM7, MCOLN2, MCTP1, MCTP2, MDFIC, MDK, MDM2, MECOM, MED12L, MEF2A, MEF2C, MEIS1, MELK, MGST1, MICAL2, MICOS10, MIF, MIMS2, MINPP1, MKI67, MLF1, MLLT3, MMRN1, MMS22L, MND1, MOB1B, MOB3B, MOK, MPC2, MPO, MPP7, MPST, MRPL12, MRPS34, MT-CO2, MT-CO3, MT-ND5, MT1X, MT2A, MTCL1, MTHFD1L, MTSS1, MXD3, MYADM, MYBL2, MYC, MYH10, MYLK, MYO1D, MYO1E, MYO1F, MZB1, NAA38, NAALADL2, NAMPT, NASP, NAV1, NBEA, NCALD, NCAPG, NCAPG2, NCAPH, NCS1, NDC1, NDC80, NDUFS5, NEDD4L, NEDD9, NEGR1, NEK10, NEK11, NEK2, NFIA, NFIL3, NFKB1, NFKBIA, NFKBIZ, NHSL1, NIBAN1, NKAIN2, NKG7, NLGN1, NME1, NME4, NMNAT3, NOP10, NOS1AP, NPDC1, NPW, NR4A1, NR4A2, NR4A3, NRG4, NRGN, NUCKS1, NUCLEOLIN, NUF2, NUP62CL, NUSAP1, OASL, OAT, ODC1, OPHN1, ORC1, ORC6, OSBPL3, OTULINL, P2RY14, P2RY8, PA2G4, PAG1, PALD1, PALM2AKAP2, PAM, PARD3, PARD3B, PARP8, PBX1, PCBP3, PCDH9, PCLAF, PCNA, PCSK5, PDE3B, PDE4B, PDE4D, PDE5A, PDE7A, PDE7B, PDGFA, PDGFD, PDIA6, PDLIM1, PDLIM5, PDZD2, PDZD8, PEAK1, PECAM1, PFN1, PHGDH, PHLDA2, PHLDB2, PHTF1, PIEZO2, PIK3AP1, PIK3CD, PIK3R1, PIK3R5, PIP4K2A, PIP5K1B, PITPNC1, PKIA, PKM, PLAC8, PLAGL1, PLAUR, PLCB1, PLCB4, PLD1, PLD4, PLEK, PLIN2, PLXDC2, PMAIP1, POLA1, POLE, POLE2, POLQ, POLR2L, POU2F2, PPIA, PPIF, PPM1H, PPM1L, PPP1R12B, PPP1R16B, PPP1R9A, PPP2R2B, PPP2R3A, PRAG1, PRAM1, PRC1, PRDX1, PRDX2, PRELID1, PREX2, PRIM2, PRKAR2B, PRKCA, PRKCB, PRKCE, PRKDC, PRKG1, PRKG2, PRKN, PROM1, PRR11, PRR16, PRSS57, PRTFDC1, PRTN3, PSD3, PSTPIP2, PTGS2, PTK2, PTMA, PTMS, PTPN14, PTPRD, PTPRE, PTPRJ, PTPRM, PTTG1, PUDP, QTMAN, RAB11FIP1, RAB27B, RAB31, RAB32, RACGAP1, RAD51, RAD51AP1, RAD51B, RAN, RANBP1, RANBP17, RAP1GAP2, RAPGEF1, RASA3, RASAL2, RASGRP3, RASSF8, RBL1, RBM47, RBPMS, RCAN3, RCSD1, RETREG1, REXO2, RFX2, RFX3, RFX8, RGCC, RGS1, RGS2, RHBDL3, RHEX, RHOB, RIF1, RNASE2, RNF130, RNF150, RNF220, RNLS, RORA, RPL22L1, RPS6KA2, RPS6KA5, RRAD, RRM1, RRM2, RTTN, RUNX2, RUNX3, RXFP1, S100A10, S100A11, S100A4, S100A6, S100Z, SAE1, SAMD12, SAMD4A, SAMHD1, SAMSN1, SAT1, SBF2, SCD5, SCML4, SDF2L1, SDK2, SEC24D, SEL1L3, SELL, SEMA4D, SERPINB1, SERPINB8, SERPINB9, SERPINE1, SERPINE2, SFMBT1, SFMBT2, SGPP1, SH3BGRL3, SH3BP5, SHCBP1, SHROOM4, SIPA1L1, SKA3, SKAP1, SKI, SLC12A6, SLC15A4, SLC22A15, SLC2A1, SLC2A13, SLC2A3, SLC2A5, SLC38A1, SLC39A11, SLC39A8, SLC40A1, SLC41A2, SLC43A2, SLC44A1, SLC66A2, SLC7A5, SLC8A3, SLCO3A1, SLCO5A1, SMC1A, SMC2, SMC4, SMIM14, SMIM24, SMYD3, SNCA, SNRPG, SNTB1, SOCS3, SOD1, SORL1, SOS1, SOX4, SPC24, SPC25, SPECC1, SPI1, SPINK2, SPIRE1, SPNS3, SPOCK3, SPRED1, SPRED2, SPSB1, SRGAP3, SRGN, SRM, SSX2IP, ST3GAL6, ST6GALNAC3, ST8SIA6, STARD9, STAT1, STAT4, STIL, STK32B, STK33, STMN1, STON2, STXBP5, SULF2, SUMF1, SUPT16H, SUPT3H, SVIL, SYNGR1, SYTL3, TACC3, TAF4B, TAFA2, TAMALIN, TANC1, TANC2, TASL, TBC1D32, TBC1D8, TCF4, TCF7L2, TENT5A, TESC, TEX14, TFDP1, TFPI, TFRC, TGFB1, TGFBR2, THRB, TIGAR, TIMP1, TIPARP, TK1, TLE4, TMEM117, TMEM131L, TMEM141, TMEM14B, TMEM14C, TMEM163, TMEM164, TMPO, TMSB10, TMSB4X, TMTC2, TNFAIP3, TNFAIP8, TNFRSF10C, TNFRSF21, TNFSF13B, TNIK, TOMM40, TOP2A, TOX, TPI1, TPK1, TPM1, TPM4, TPST1, TPX2, TRERF1, TRH, TRIM2, TRIM24, TROAP, TSC22D3, TSPAN14, TSPAN5, TSPOAP1, TST, TTC27, TTC28, TTC7A, TTK, TTLL7, TUBA1A, TUBA1B, TUBA1C, TUBB, TUBB2A, TUBB4B, TUBB6, TXK, TXNIP, TYMS, TYROBP, UBAC1, UBASH3B, UBE2C, UBE2E2, UBE2S, UBE2T, UGCG, UGGT2, UHRF1, UNG, UPP1, UROD, UST, VASP, VCL, VIM, VPREB1, VWDE, WDFY3, WDHD1, WDR49, WDR62, WDR76, WRN, WT1, WWC2, WWOX, XKR6, XRCC2, YBX1, ZBTB16, ZBTB20, ZC3H12B, ZC4H2, ZCCHC7, ZEB1, ZEB2, ZFP36, ZFP36L1, ZFP36L2, ZFYVE28, ZGRF1, ZHX3, ZMYND8, ZNF331, ZNF367, ZNF385D, ZNF438, ZNF503, ZNF704, ZNF804A, ZSWIM5, ZWINT
Column: 41588_2026_2751_MOESM4_ESM.xlsx-Table_S3_-_DEA_IMP_vs_GMP-Supplementary_Table_3_Differential_gene_expression_analysis_for_IMP_versus_GMP_via_the_linear_mixed_modeling_framework

Genes (576): ABCA1, ABCB1, ABCC4, ABCG1, ABHD17C, ABR, ABTB2, ABTB3, ACTB, ACTG1, ADAM28, ADGRE5, ADGRG6, AHNAK, AHR, AHRR, AIG1, AKAP13, AKR1C3, ALDH1A1, ALDH2, ANGPT1, ANLN, ANP32E, ANTXR2, ANXA1, ANXA2, APP, AREG, ARHGAP21, ARHGAP25, ARHGAP26, ARHGAP31, ARL4C, ARL6IP1, ARSI, ASAP1, ASPM, ATAD5, ATF3, ATF7IP2, ATP2B1, ATP2C1, ATP5IF1, ATP5MC1, ATP5MC3, AZU1, BAALC, BACH2, BASP1, BCAR3, BHLHE40, BIRC5, BLM, BLVRB, BOLA3, BRIP1, BTG2, C11orf96, C12orf75, C1QBP, C1QTNF4, CACNB2, CACNB4, CALR, CAMK1D, CAMKMT, CARMIL1, CASK, CAST, CAT, CCDC200, CCL3, CCSER1, CCT6A, CD44, CD48, CD52, CD69, CD74, CD83, CD9, CDCA8, CDK4, CDKN1A, CDKN2D, CDT1, CEBPB, CEBPD, CENPF, CENPH, CENPN, CENPP, CENPU, CENPX, CEP128, CHEK1, CHRM3, CITED2, CITED4, CKB, CKS2, CLDN10, CLEC11A, CLSPN, COBLL1, COL24A1, CORO1A, COTL1, CPA3, CPVL, CRACD, CREB5, CRHBP, CRIM1, CRIP1, CRYBG1, CSF1, CSKMT, CST3, CST7, CTNNAL1, CTSG, CTSZ, CUBN, CXCL8, CXCR4, CYBA, CYRIA, CYTH3, DAAM1, DAD1, DAPP1, DDI2, DDIT4, DEPTOR, DGKD, DHFR, DIXDC1, DNA2, DNMT1, DNPH1, DOCK1, DOCK4, DPH6, DPYSL3, DSCC1, DTWD2, DTYMK, DUSP1, DUSP5, DUSP6, DUT, DYNLL1, E2F8, EBF4, ECE1, ECT2, EEF1B2, EEPD1, EGR1, EIF3A, EIF5A, ELANE, ELL2, ELMO1, ELN, ELP4, EMILIN2, EMP1, EMP3, ENOX1, EPB41L2, EPS8, EPSTI1, EREG, ERG, EVI5, EXOC6B, EXT1, FABP5, FAM107B, FANCA, FBXL20, FBXW7, FCHSD2, FER, FHIT, FHL1, FIGN, FKBP4, FLT3, FNDC3B, FOS, FOSB, FOSL1, FTH1, GADD45A, GADD45B, GAPDH, GAS7, GLRX5, GNG2, GPAT3, GPR137C, GPR183, GRB10, GSTP1, GYPC, H1-10, H1-2, H1-3, H1-4, H1-5, H2AC11, H2AC12, H2AC13, H2AC16, H2AC20, H2AC6, H2AZ1, H2BC11, H2BC9, H3C10, H3C2, H3C4, HCK, HCST, HEBP1, HELLS, HERPUD1, HIP1, HLA-DPA1, HLA-DPB1, HLA-DRA, HLA-DRB1, HLTF, HMGA1, HMGB1, HMGB2, HMGN2, HMGN5, HNRNPA2B1, HNRNPAB, HNRNPLL, HOPX, HSP90AA1, HSP90AB1, HSPA1A, HSPD1, HSPE1, HSPH1, ICAM1, ID1, IER2, IER3, IFI6, IFIT3, IFITM3, IGF2R, IGFBP2, IGFBP7, IGLL1, IL12RB2, IL1RAP, IL7, INPP4B, IQGAP3, IRF1, IRF8, ISG15, ISOC2, ITGA9, ITGB2, ITM2C, JAM3, JAZF1, JUN, JUNB, KCNQ5, KHDRBS2, KIF14, KIF20B, KIF23, KLF2, KLF4, KLF6, KSR1, L3MBTL4, LARGE1, LCP1, LDHA, LDLRAD4, LGALS1, LHFPL6, LITAF, LMNA, LMNB1, LRRC75A, LRRC8C, LSP1, LST1, MACC1, MAFF, MAK, MALRD1, MALT1, MAML2, MAN1A1, MANF, MAP2K1, MAP2K2, MARCKS, MAST4, MASTL, MBOAT2, MCL1, MCM10, MCM3, MCM4, MCM6, MCM7, MCTP2, MDK, MED12L, MEIS1, MGST1, MICOS10, MIF, MIMS2, MLF1, MMRN1, MMS22L, MOK, MPO, MPP7, MPST, MRPL12, MRPS34, MT-CO2, MT-CO3, MT-ND5, MT2A, MTCL1, MTSS1, MYADM, MYO1D, MYO1E, MZB1, NAA38, NAALADL2, NAMPT, NCAPG, NDUFS5, NEDD4L, NEDD9, NEGR1, NEK11, NFIA, NFIL3, NFKB1, NFKBIA, NFKBIZ, NKAIN2, NKG7, NME1, NME4, NMNAT3, NPDC1, NPW, NR4A1, NR4A2, NUCKS1, NUCLEOLIN, NUP62CL, OASL, ODC1, P2RY8, PA2G4, PAM, PARP8, PCDH9, PCLAF, PCNA, PCSK5, PDE4B, PDGFA, PDIA6, PDLIM1, PEAK1, PFN1, PHGDH, PHLDA2, PHTF1, PIK3CD, PIK3R1, PIK3R5, PIP4K2A, PITPNC1, PKM, PLAC8, PLAUR, PLIN2, PLXDC2, PMAIP1, POLE2, POLR2L, PPIA, PPM1H, PPP1R12B, PRAG1, PRAM1, PRC1, PRDX1, PRDX2, PRELID1, PREX2, PRKAR2B, PRKCA, PRKCB, PRKCE, PRKDC, PRKG2, PROM1, PRSS57, PRTN3, PTGS2, PTK2, PTMA, PTMS, PTPRD, PTPRE, PTPRJ, PTPRM, RAB11FIP1, RAB31, RAB32, RAD51AP1, RAN, RANBP1, RANBP17, RAPGEF1, RASAL2, RASSF8, RBL1, RBM47, RBPMS, RCAN3, RCSD1, RFX2, RFX3, RGCC, RGS1, RGS2, RHBDL3, RHEX, RHOB, RIF1, RNF220, RNLS, RPS6KA5, RRAD, RUNX3, S100A10, S100A11, S100A4, S100Z, SAMD4A, SAMHD1, SAT1, SCML4, SDF2L1, SDK2, SELL, SERPINB1, SERPINE1, SGPP1, SH3BGRL3, SHCBP1, SIPA1L1, SKI, SLC2A1, SLC38A1, SLC41A2, SLC43A2, SLC44A1, SLCO3A1, SMC4, SMIM24, SOD1, SORL1, SPINK2, SPIRE1, SPNS3, SPRED1, SPRED2, SPSB1, SRGN, SRM, SSX2IP, ST6GALNAC3, STARD9, STAT1, STK33, STMN1, SUMF1, SUPT16H, SVIL, SYNGR1, TAMALIN, TASL, TCF4, TCF7L2, TESC, TEX14, TFPI, TGFB1, TIMP1, TIPARP, TK1, TLE4, TMEM117, TMEM141, TMEM14C, TMEM163, TMPO, TMSB10, TMSB4X, TNFAIP3, TNFRSF10C, TNFSF13B, TOX, TPI1, TPM4, TPST1, TRIM2, TSC22D3, TSPAN14, TSPOAP1, TTK, TUBA1A, TUBA1B, TUBA1C, TUBB, TUBB2A, TUBB4B, TUBB6, TXNIP, TYMS, TYROBP, UBAC1, UBASH3B, UBE2E2, UBE2S, UGCG, UGGT2, UHRF1, UPP1, UROD, UST, VIM, VWDE, WDR76, WRN, WWOX, YBX1, ZBTB20, ZEB1, ZEB2, ZFP36, ZFP36L1, ZFP36L2, ZNF385D, ZNF503, ZNF704, ZNF804A
Column: 41588_2026_2751_MOESM4_ESM.xlsx-Table_S3_-_DEA_IMP_vs_GMP-Unnamed_5

Genes (1049): A4GALT, ABCA1, ABCB1, ABCC4, ABCG1, ABHD17C, ABHD3, ABR, ABTB2, ABTB3, ACSL4, ACSM3, ACTB, ACTG1, ACTN1, ADAM19, ADAM28, ADCY9, ADGRE2, ADGRE5, ADGRG5, AFF3, AHCYL2, AHNAK, AHR, AHRR, AIG1, AKAP12, AKAP13, AKAP6, ALCAM, ALDH2, ALOX5, ALOX5AP, AMMECR1, ANKH, ANKRD6, ANLN, ANP32E, ANTXR2, ANXA1, ANXA2, AOAH, AP1S3, APBA1, APBB2, APOC1, APOLD1, APP, AREG, ARHGAP10, ARHGAP11A, ARHGAP11B, ARHGAP21, ARHGAP25, ARHGAP26, ARHGAP31, ARHGAP32, ARHGAP42, ARID5B, ARL15, ARL4C, ARL6IP1, ARSI, ASAP1, ASF1B, ASPM, ATAD2, ATAD5, ATF3, ATF7IP2, ATP10A, ATP10D, ATP11A, ATP2B1, ATP2C1, ATP5IF1, ATP5MC1, ATP5MC3, ATP8B4, AURKB, AUTS2, AXL, BAALC, BACH2, BAHCC1, BANK1, BARD1, BASP1, BCAR3, BCL2, BHLHE40, BICC1, BID, BIRC5, BLM, BLNK, BLVRB, BMP2K, BMP6, BOLA3, BRCA1, BRCA2, BRIP1, BTG2, BUB1, BUB1B, C12orf75, C1QBP, CA2, CABLES1, CACNA2D3, CACNB4, CACYBP, CALCRL, CALM2, CALR, CAMK1D, CAMK2D, CAMKMT, CARD11, CARMIL1, CASK, CAST, CAT, CCDC112, CCDC150, CCDC200, CCDC50, CCL3, CCL3L1, CCNA2, CCNB1, CCNB2, CCND3, CCNE2, CCSER1, CCT5, CCT6A, CD22, CD36, CD44, CD48, CD52, CD63, CD69, CD74, CD79B, CD83, CD86, CD9, CDC20, CDC25C, CDC42BPA, CDC42BPB, CDC45, CDC6, CDCA2, CDCA3, CDCA4, CDCA5, CDCA8, CDK1, CDK4, CDKN1A, CDKN1C, CDKN2D, CDKN3, CDR2, CDS1, CDT1, CEBPA, CEBPB, CEBPD, CELF2, CENPA, CENPE, CENPF, CENPH, CENPK, CENPM, CENPN, CENPP, CENPU, CENPW, CENPX, CEP112, CEP128, CEP152, CEP55, CES1, CFD, CHAF1A, CHEK1, CHRM3, CHST11, CIB2, CIITA, CIP2A, CIT, CITED2, CITED4, CKAP2L, CKB, CKS1B, CKS2, CLEC10A, CLEC11A, CLEC12A, CLEC7A, CLECL1, CLSPN, CMTM8, COL23A1, COL24A1, CORO1A, COTL1, CPED1, CPM, CPPED1, CPQ, CPVL, CRACD, CRADD, CREB5, CRIM1, CRIP1, CRYBG1, CSF2RA, CSF2RB, CSF3R, CSGALNACT1, CSKMT, CST3, CST7, CSTA, CTDSPL, CTNNAL1, CTNNBL1, CTSG, CTSH, CTSV, CTSZ, CXCL2, CXCL3, CXCL8, CXCR4, CYB5D2, CYBA, CYBB, CYRIA, CYTH3, CYTH4, DAAM1, DACH1, DAD1, DAPP1, DDI2, DDIT4, DENND1A, DGKD, DHFR, DHRS3, DIAPH2, DIAPH3, DISC1, DIXDC1, DLGAP5, DNA2, DNAJC6, DNAJC9, DNM3, DNMT1, DNPH1, DOCK1, DOCK10, DOCK4, DOCK5, DPH6, DSCC1, DST, DTL, DTNA, DTWD2, DTX4, DTYMK, DUSP1, DUSP2, DUSP4, DUSP5, DUSP6, DUT, DYNLL1, E2F1, E2F2, E2F7, E2F8, ECE1, ECT2, EEF1B2, EEPD1, EGR1, EIF3A, EIF5A, ELL2, ELMO1, ELP4, EMILIN2, EMP1, EMP3, ENHO, ENOX1, ENTPD1, EPB41L2, EPB41L3, EPHB1, EPS8, EPSTI1, EREG, ERG, ESCO2, ETV3, ETV6, EVI5, EXO1, EXOC6B, EXT1, FABP5, FAM107B, FAM111B, FAM13A, FAM20C, FANCA, FANCC, FANCD2, FANCI, FBXL20, FBXO5, FBXW7, FCER1A, FCER1G, FCGR2A, FCGRT, FCHSD2, FCN1, FEN1, FER, FERMT3, FGD4, FGFR1, FGL2, FGR, FHIP1A, FHIT, FHL1, FKBP4, FLT3, FMN1, FNDC3B, FOS, FOSB, FOSL1, FOSL2, FOXM1, FOXO1, FRY, FTH1, FXN, FYB1, G0S2, GADD45A, GADD45B, GALC, GALNT3, GAPDH, GAS7, GCNT2, GEM, GINS2, GLRX, GLRX5, GLT1D1, GLUL, GMNN, GMPR, GNAI1, GNG2, GNG7, GPAT3, GPHN, GPR183, GPRIN3, GRAMD1B, GRK3, GSN, GSTP1, GTSE1, GYPC, H1-0, H1-10, H1-2, H1-3, H1-4, H1-5, H2AC11, H2AC12, H2AC13, H2AC14, H2AC16, H2AC17, H2AC20, H2AC6, H2AX, H2AZ1, H2BC9, H3-3B, H3C10, H3C2, H3C4, H3C7, H3C8, H4C3, H4C8, HAS1, HAVCR2, HBB, HBEGF, HCK, HCST, HDAC9, HDX, HEBP1, HELLS, HERPUD1, HES4, HIP1, HIVEP3, HJURP, HLA-DPA1, HLA-DPB1, HLA-DQA1, HLA-DQB1, HLA-DRA, HLA-DRB1, HLTF, HMBS, HMGA1, HMGB1, HMGB2, HMGN2, HMGN5, HMMR, HNRNPA2B1, HNRNPAB, HNRNPLL, HRH2, HSP90AA1, HSP90AB1, HSP90B1, HSPA5, HSPA8, HSPD1, HSPE1, HSPH1, ICAM1, ID2, IER2, IER3, IFI27, IFI30, IFI6, IFITM3, IGF2R, IGFBP7, IGSF6, IL10RA, IL1B, IL1RAP, IL7, IL7R, IMMP2L, INCENP, INPP4B, IPCEF1, IQCJ-SCHIP1, IQGAP3, IRF1, IRF4, IRF8, ISG15, ISOC2, ITGA9, ITGAL, ITGAX, ITGB2, ITGB7, ITGB8, ITM2C, ITPR2, ITSN1, JAML, JAZF1, JUN, JUNB, KCNE5, KCNK10, KCNK6, KCNQ5, KHDRBS2, KIAA0825, KIAA1328, KIAA1958, KIF11, KIF14, KIF15, KIF18B, KIF20B, KIF23, KIF2C, KIF4A, KIFC1, KIT, KLF2, KLF4, KLF6, KNL1, KSR1, KYNU, L3MBTL4, LCP1, LDHA, LDLRAD4, LGALS1, LGALS2, LGALS3, LGMN, LHFPL6, LIG1, LILRA4, LILRB4, LITAF, LMNA, LMNB1, LMO4, LPCAT3, LRIG1, LRMDA, LRP1B, LRRC75A, LRRC8C, LSP1, LST1, LTB, LXN, LY86, LYAR, LYN, LYZ, MACC1, MAD2L1, MAFF, MAK, MALT1, MAML2, MAMLD1, MAN1A1, MANF, MAP2K1, MAP2K2, MAP3K8, MARCHF1, MARCHF3, MARCKS, MARCKSL1, MASTL, MB21D2, MBOAT2, MCL1, MCM10, MCM3, MCM4, MCM5, MCM6, MCM7, MCOLN2, MCTP1, MCTP2, MDFIC, MDM2, MED12L, MEF2A, MEF2C, MEIS1, MELK, MGST1, MICAL2, MICOS10, MIF, MKI67, MLLT3, MMRN1, MMS22L, MND1, MNDA, MOB1B, MOB3B, MPC2, MPEG1, MPO, MPP7, MPST, MRPL12, MRPS34, MT-CO2, MT-CO3, MT-ND5, MT1X, MT2A, MTHFD1L, MTSS1, MXD3, MYADM, MYBL2, MYO1D, MYO1E, MYO1F, MYOF, MZB1, NAA38, NAALADL2, NAMPT, NASP, NAV1, NCALD, NCAM1, NCAPG, NCAPG2, NCAPH, NCS1, NDC1, NDC80, NDUFS5, NEDD4L, NEDD9, NEGR1, NEK2, NETO2, NFIL3, NFKB1, NFKBIA, NFKBIZ, NHSL1, NIBAN1, NIBAN3, NID1, NKG7, NME1, NME4, NOP10, NPW, NR4A1, NR4A2, NR4A3, NRG4, NRGN, NUCKS1, NUCLEOLIN, NUF2, NUSAP1, OASL, OAT, ODC1, ORC1, ORC6, OSBPL3, OSM, OTULINL, P2RY14, P2RY6, P2RY8, PA2G4, PAG1, PALD1, PALM2AKAP2, PAM, PARP8, PCBP3, PCED1B, PCLAF, PCNA, PCSK5, PDE3B, PDE4A, PDE4B, PDE4D, PDE7A, PDIA6, PDLIM1, PDLIM5, PDZD8, PEAK1, PECAM1, PFN1, PHGDH, PHLDA2, PHTF1, PIK3AP1, PIK3CD, PIK3R1, PIK3R5, PIP4K2A, PITPNC1, PKIB, PKM, PLAC8, PLAGL1, PLAUR, PLCB1, PLD1, PLD4, PLEK, PLIN2, PLK1, PLK2, PLXDC2, PMAIP1, POLA1, POLE, POLE2, POLQ, POLR2L, POU2F2, PPIA, PPIF, PPM1H, PPM1L, PPP1R12B, PPP1R14A, PPP1R16B, PPP2R3A, PRAG1, PRAM1, PRC1, PRDX1, PRDX2, PRELID1, PRIM2, PRKAR2B, PRKCA, PRKCB, PRKCE, PRKDC, PROC, PRR11, PRSS57, PSD3, PSTPIP2, PTGS2, PTK2, PTMA, PTMS, PTPRE, PTPRJ, PTPRM, PTTG1, PUDP, QTMAN, RAB11FIP1, RAB31, RAB32, RACGAP1, RAD51, RAD51AP1, RAD51B, RAN, RANBP1, RANBP17, RAP1GAP2, RAPGEF1, RASA3, RASAL2, RASGRP3, RBL1, RBM47, RCAN3, RCSD1, RETN, RETREG1, REXO2, RFX2, RFX3, RFX8, RGCC, RGL1, RGS1, RGS18, RGS2, RHBDL3, RHEX, RHOB, RIF1, RIN2, RNASE2, RNASE3, RNF130, RNF220, RNLS, RPL22L1, RPS6KA2, RPS6KA5, RRM1, RRM2, RTN1, RTTN, RUBCNL, RUNX2, RUNX3, S100A10, S100A11, S100A4, S100A6, S100A8, S100A9, S100Z, SACK1D, SAE1, SAMHD1, SAMSN1, SAT1, SBF2, SCPEP1, SCT, SDF2L1, SDK2, SEC24D, SEL1L3, SELL, SEMA3C, SEMA4D, SERPINB1, SERPINB8, SERPINB9, SFMBT1, SFMBT2, SGPP1, SH3BGRL3, SH3BP5, SH3RF3, SHCBP1, SIGLEC6, SIPA1L1, SIPA1L2, SKA3, SKI, SLA, SLAMF7, SLC12A6, SLC15A4, SLC16A10, SLC1A3, SLC22A15, SLC2A1, SLC2A13, SLC2A3, SLC38A1, SLC39A11, SLC39A8, SLC41A2, SLC43A2, SLC44A1, SLC66A2, SLC7A11, SLC7A5, SLC8A1, SLC9A9, SLCO3A1, SMC1A, SMC2, SMC4, SMIM14, SMYD3, SNCA, SNRPG, SNTB1, SOCS3, SOD1, SORL1, SOS1, SOX4, SPC24, SPC25, SPECC1, SPI1, SPIB, SPINK2, SPIRE1, SPNS3, SPRED1, SPRED2, SRGAP3, SRGN, SRM, SSX2IP, ST14, ST18, ST3GAL6, ST8SIA6, STARD9, STAT1, STAT4, STIL, STK33, STMN1, STXBP5, SUCLG2, SULF2, SUMF1, SUPT16H, SUPT3H, SVIL, SYCP2L, SYNGR1, SYTL3, TACC3, TAF4B, TAFA2, TAMALIN, TANC1, TANC2, TASL, TBC1D12, TBC1D32, TBC1D8, TCF4, TCF7L2, TENT5A, TESC, TEX14, TFDP1, TFPI, TFRC, TGFB1, TGFBI, TGFBR2, THBD, THBS1, TIAM1, TIGAR, TIMP1, TIPARP, TK1, TLE4, TMEM131L, TMEM141, TMEM14B, TMEM14C, TMEM163, TMEM164, TMPO, TMSB10, TMSB4X, TMTC2, TNFAIP3, TNFAIP8, TNFRSF21, TNFSF13B, TNNI2, TOMM40, TOP2A, TOX, TPI1, TPK1, TPM1, TPM4, TPST1, TPX2, TRERF1, TRIM24, TROAP, TSC22D3, TSPAN14, TSPOAP1, TST, TTC27, TTC28, TTC7A, TTK, TUBA1A, TUBA1B, TUBA1C, TUBA4A, TUBB, TUBB2A, TUBB4B, TUBB6, TXK, TXNIP, TYMS, TYROBP, UBAC1, UBASH3B, UBE2C, UBE2E2, UBE2S, UBE2T, UGCG, UGGT2, UHRF1, UNG, UPP1, UROD, UST, VASP, VCAN, VCL, VDR, VEGFA, VIM, WDFY3, WDHD1, WDR49, WDR62, WDR76, WNT2B, WNT9A, WRN, WWC2, WWOX, XRCC2, YBX1, ZBTB20, ZCCHC7, ZEB1, ZEB2, ZFP36, ZFP36L1, ZFP36L2, ZFYVE28, ZGRF1, ZHX3, ZMYND8, ZNF331, ZNF367, ZNF438, ZNF503, ZNF704, ZNF804A, ZSWIM5, ZWINT
Column: 41588_2026_2751_MOESM4_ESM.xlsx-Table_S5-_DEA_cDCP-Supplementary_Table_5_Differential_Gene_Expression_Analysis_-_IFNa-treated_versus_baseline_CD34_cells_per_celltype

Genes (975): ABCA1, ABCB1, ABCC4, ABCC5, ABCG1, ABHD3, ABR, ABTB3, ACSL4, ACSM1, ACSM3, ACTB, ACTG1, ACTN1, ADAM28, ADAMTS3, ADARB1, ADCYAP1, ADGRE2, ADGRE5, AFF2, AFF3, AHCYL2, AHNAK, AHR, AHSP, AIG1, AKAP12, AKAP13, AKR1C3, ALCAM, ALDH1A1, ALDH2, ALOX5, ALOX5AP, AMMECR1, ANGPT1, ANGPT2, ANKH, ANKRD6, ANLN, ANP32E, ANTXR2, ANXA1, ANXA2, AOAH, AP1S3, APBA2, APOC1, APOC2, APOLD1, APP, AREG, ARHGAP10, ARHGAP11A, ARHGAP11B, ARHGAP21, ARHGAP25, ARHGAP26, ARHGAP32, ARHGAP6, ARHGEF12, ARID5B, ARL15, ARL6IP1, ASAP1, ASPM, ATAD2, ATAD5, ATF3, ATF7IP2, ATP10A, ATP10D, ATP11A, ATP2B1, ATP2C1, ATP5IF1, ATP5MC1, ATP5MC3, ATP8B4, AUTS2, AVP, AZU1, BACE2, BACH2, BARD1, BASP1, BBS9, BCAR3, BCL2, BEX1, BHLHE40, BID, BIRC5, BLM, BLVRB, BMP2K, BOLA3, BRCA1, BRCA2, BRIP1, BTG2, BUB1, BUB1B, C12orf75, C1QBP, CABLES1, CACNA1D, CACYBP, CALCRL, CALM2, CALN1, CALR, CAMK1D, CAMKMT, CARD11, CARMIL1, CASK, CAST, CAT, CCDC112, CCDC200, CCDC50, CCDC7, CCND3, CCSER1, CCT5, CCT6A, CD44, CD48, CD52, CD63, CD69, CD74, CD83, CDC42BPA, CDC45, CDC6, CDCA4, CDCA5, CDK15, CDK4, CDKN1C, CDKN2D, CDKN3, CDR2, CDT1, CEBPA, CEBPB, CELF2, CENPE, CENPF, CENPH, CENPK, CENPN, CENPP, CENPU, CENPW, CENPX, CEP126, CEP128, CEP152, CHAF1A, CHEK1, CHRM3, CHST11, CIP2A, CIT, CITED2, CITED4, CKB, CKS1B, CKS2, CLC, CLEC11A, CLEC12A, CLSPN, CLU, CNKSR3, CNR2, CNRIP1, COBLL1, COL24A1, COL5A1, COLGALT2, CORO1A, COTL1, CPA3, CPPED1, CPQ, CPVL, CRACD, CRADD, CREB5, CRIM1, CRIP1, CRPPA, CSF1, CSF2RA, CSF2RB, CSF3R, CSKMT, CST3, CST7, CTDSPL, CTNNAL1, CTNNBL1, CTSG, CTSZ, CXCL8, CXCR4, CYBA, CYP7B1, CYTH3, CYTL1, DAAM1, DAB1, DACH1, DAD1, DAPP1, DCLK2, DDI2, DDIT4, DENND1A, DEPTOR, DGKD, DHFR, DHRS3, DIAPH2, DIAPH3, DISC1, DISP1, DLC1, DLG2, DNA2, DNAH14, DNAJA4, DNAJC6, DNAJC9, DNM3, DNMT1, DNPH1, DOCK10, DOCK3, DOCK4, DOCK5, DPH6, DPP10, DSCC1, DST, DTL, DTWD2, DTYMK, DUSP1, DUSP6, DUT, DYNC2H1, DYNLL1, E2F1, ECE1, EEF1B2, EEPD1, EGR1, EIF3A, EIF5A, ELL2, ELMO1, ELOVL6, ELOVL7, ELP4, EMILIN2, EMP3, ENPP2, ENPP3, EPB41L2, EPSTI1, EPX, EREG, ERG, ESR1, ETV3, ETV6, EVI5, EXO1, EXOC6B, EXT1, FABP5, FAM107B, FAM13A, FAM178B, FANCA, FANCC, FANCD2, FANCI, FBXL13, FBXL20, FBXO5, FBXW7, FCER1A, FCER1G, FCGRT, FCHSD2, FECH, FEN1, FER, FERMT3, FHIT, FIGN, FKBP4, FLT3, FNDC3B, FOS, FOSB, FOSL1, FOSL2, FOXM1, FOXO1, FREM1, FRY, FTH1, FXN, FYB1, GADD45A, GADD45B, GALC, GALNT3, GAPDH, GAS7, GATA1, GATA2, GCNT2, GINS2, GLOD5, GLRX, GLRX5, GLUL, GMNN, GMPR, GNAI1, GNG2, GNG7, GPAT3, GPHN, GPR183, GRAMD1B, GRAP2, GRB10, GRK3, GRK5, GSN, GSTP1, GTSE1, GTSF1, GYPC, H1-0, H1-10, H1-2, H1-3, H1-4, H1-5, H2AC11, H2AC12, H2AC16, H2AC17, H2AC20, H2AC6, H2AX, H2AZ1, H2BC11, H2BC9, H3-3B, H3C10, H3C2, H3C4, H4C3, HAVCR2, HBB, HBD, HBG2, HCST, HDAC9, HDC, HDX, HEBP1, HELLS, HERPUD1, HGF, HIP1, HIVEP3, HLA-DPA1, HLA-DPB1, HLA-DRA, HLA-DRB1, HLTF, HMBS, HMGA1, HMGB1, HMGB2, HMGN2, HMGN5, HNRNPA2B1, HNRNPAB, HNRNPLL, HPGD, HPGDS, HSP90AA1, HSP90AB1, HSP90B1, HSPA1A, HSPA5, HSPA8, HSPD1, HSPE1, HSPH1, ID2, IER2, IER3, IFI6, IFIT3, IFITM3, IGFBP2, IGFBP7, IGLL1, IKZF2, IL1B, IL1RAP, IL33R, IL7, IMMP2L, INHBA, INPP4B, IPCEF1, IRF1, ISG15, ISOC2, ITGA2B, ITGA9, ITGAX, ITGB2, ITGB8, ITM2C, ITPR2, JAM3, JAZF1, JUN, JUNB, KCNH2, KCNK6, KCNQ5, KCTD1, KEL, KHDRBS2, KIAA0825, KIAA1328, KIAA1958, KIF11, KIF14, KIF15, KIF20B, KIT, KLF2, KLF6, KLHL13, KNL1, KSR1, KYNU, L3MBTL4, LAT, LCP1, LDHA, LDLRAD3, LDLRAD4, LEPR, LGALS1, LIG1, LIN7A, LITAF, LMNA, LMNB1, LMO4, LPCAT3, LRIG1, LRMDA, LRRC75A, LRRC8C, LSP1, LST1, LTBP1, LXN, LYAR, LYN, LYZ, MACC1, MAD2L1, MAFF, MAK, MALRD1, MALT1, MAML2, MAN1A1, MANF, MAP2K1, MAP2K2, MAP3K8, MARCHF3, MARCKS, MARCKSL1, MAST4, MASTL, MBOAT2, MCL1, MCM3, MCM4, MCM5, MCM6, MCM7, MCTP1, MCTP2, MDFIC, MDM2, MECOM, MED12L, MEF2A, MEF2C, MEIS1, MELK, MGST1, MICAL2, MICOS10, MIF, MIMS2, MINPP1, MITF, MKI67, MLLT3, MMS22L, MND1, MOB1B, MOB3B, MOK, MPC2, MPO, MPP7, MPST, MRPL12, MRPS34, MS4A2, MS4A3, MS4A4E, MT-CO2, MT-CO3, MT-ND5, MT1X, MT2A, MTCL1, MTHFD1L, MTSS1, MYADM, MYBL2, MYC, MYH10, MYO16, MYO1D, MYO1E, MYO1F, MZB1, NAA38, NAALADL2, NAMPT, NASP, NAV1, NBEA, NCAPG, NCAPG2, NCAPH, NDC1, NDC80, NDFIP2, NDUFS5, NEDD4L, NEDD9, NEGR1, NEK10, NEK11, NFIA, NFIL3, NFKB1, NFKBIA, NFKBIZ, NHSL1, NIBAN1, NKAIN2, NKG7, NME1, NME4, NMNAT3, NOP10, NPW, NR4A1, NR4A2, NR4A3, NRGN, NUCKS1, NUCLEOLIN, NUF2, NUSAP1, OASL, OAT, ODC1, OPHN1, ORC1, ORC6, OSBPL3, OSBPL6, OSM, OTULINL, P2RY14, P2RY8, PA2G4, PAG1, PALLD, PALM2AKAP2, PAM, PARP8, PBX1, PCBP3, PCDH9, PCLAF, PCNA, PCSK5, PDE3A, PDE3B, PDE4B, PDE4D, PDE7A, PDGFD, PDIA6, PDLIM1, PDLIM5, PDZD2, PDZD8, PEAK1, PECAM1, PFN1, PHGDH, PHTF1, PIEZO2, PIK3AP1, PIK3CD, PIK3R1, PIK3R5, PIP4K2A, PIP5K1B, PITPNC1, PKIA, PKM, PLAC8, PLAGL1, PLAUR, PLCB1, PLCB4, PLD1, PLEK, PLIN2, PLXDC2, PMAIP1, PNMT, POLA1, POLE, POLE2, POLQ, POLR2L, POU2F2, PPIA, PPIF, PPM1H, PPM1L, PPP1R12B, PPP1R16B, PPP1R9A, PPP2R3A, PRAM1, PRC1, PRDX1, PRDX2, PRELID1, PRG2, PRIM2, PRKAR2B, PRKCA, PRKCB, PRKCE, PRKDC, PRKG1, PRKG2, PRKN, PROM1, PRR11, PRR16, PRSS57, PRTN3, PSTPIP2, PTH2R, PTK2, PTMA, PTMS, PTPRD, PTPRE, PTPRM, PTTG1, PUDP, QTMAN, RAB11FIP1, RAB27B, RAB31, RAB32, RAD51AP1, RAD51B, RAN, RANBP1, RANBP17, RAP1GAP2, RAPGEF1, RAPGEF5, RASA3, RASGRP3, RBL1, RCAN3, RCSD1, REXO2, RFX2, RFX3, RFX8, RGCC, RGS1, RGS16, RGS18, RGS2, RHEX, RIF1, RNASE2, RNASE3, RNF130, RNF220, ROBO1, RPL22L1, RPS6KA5, RRM1, RRM2, RTTN, RUNX2, RUNX3, RYR3, S100A10, S100A11, S100A4, S100A6, SACK1D, SACK1F, SAE1, SAMD12, SAMHD1, SAMSN1, SAT1, SBF2, SDF2L1, SEC24D, SEL1L3, SELL, SEMA3C, SEMA4D, SERPINB1, SERPINB9, SERPINE2, SFMBT2, SGIP1, SGPP1, SH3BGRL3, SHCBP1, SIPA1L1, SKI, SLC12A6, SLC14A1, SLC15A4, SLC22A15, SLC24A3, SLC2A1, SLC2A13, SLC2A14, SLC2A3, SLC38A1, SLC39A11, SLC39A8, SLC40A1, SLC43A2, SLC44A1, SLC66A2, SLC7A11, SLC7A5, SLC9A9, SLCO3A1, SMC1A, SMC2, SMC4, SMIM1, SMIM14, SMIM24, SMYD3, SNCA, SNRPG, SNTB1, SOD1, SORBS1, SORL1, SOS1, SOX4, SPC25, SPECC1, SPI1, SPINK2, SPIRE1, SPOCK1, SPRED1, SPRED2, SRGAP3, SRGN, SRM, SSX2IP, ST3GAL6, ST8SIA6, STAT1, STAT4, STIL, STK33, STMN1, STON2, STXBP5, SUCLG2, SULF2, SUMF1, SUPT16H, SUPT3H, SVIL, SYCP2L, SYNGR1, SYTL3, TACC3, TAF4B, TAFA2, TAMALIN, TANC1, TANC2, TBC1D32, TCF4, TCF7L2, TDRD9, TENT5A, TESC, TEX14, TFDP1, TFPI, TFR2, TFRC, TGFB1, TGFBR2, THBS1, THSD7A, TIAM1, TIMP1, TIMP3, TIPARP, TK1, TLE1, TLE4, TMEFF2, TMEM131L, TMEM141, TMEM14B, TMEM14C, TMEM164, TMEM63C, TMPO, TMSB10, TMSB4X, TNFAIP3, TNFAIP8, TNFRSF19, TNFRSF21, TNFSF13B, TNIK, TOMM40, TOP2A, TOX, TPI1, TPK1, TPM1, TPM4, TPSAB1, TPSB2, TPST1, TPX2, TRERF1, TRIB2, TRIM2, TRIM24, TSC22D3, TSPAN14, TSPAN5, TSPOAP1, TST, TTC27, TTC28, TTC7A, TTK, TTLL7, TTN, TUBA1A, TUBA1B, TUBA1C, TUBB, TUBB4B, TUBB6, TXK, TXNIP, TYMS, TYROBP, UBAC1, UBASH3B, UBE2E2, UBE2S, UGCG, UGGT2, UHRF1, UNG, UPP1, UROD, VASP, VCL, VEGFA, VIM, VWDE, WDFY3, WDHD1, WDR62, WDR76, WNT5B, WRN, WT1, WWC2, WWOX, XKR6, XRCC2, YBX1, ZBTB16, ZBTB20, ZC3H12B, ZC4H2, ZCCHC7, ZEB1, ZEB2, ZFP36, ZFP36L1, ZFP36L2, ZFYVE28, ZGRF1, ZHX3, ZMYND8, ZNF331, ZNF367, ZNF385D, ZNF438, ZNF704, ZNF804A, ZSWIM5, ZWINT
Column: 41588_2026_2751_MOESM4_ESM.xlsx-Table_S5-_DEA_EBM-Supplementary_Table_5_Differential_Gene_Expression_Analysis_-_IFNa-treated_versus_baseline_CD34_cells_per_celltype

Paper: PMC13754601 (part 1 of 19)
